Source: Rummagene, which extracts columns of genes from supplementary tables. Genes are given as human symbols even where the study used another organism, and not in the table's order.

Genes (6): C3orf18 C6orf47 LACTB MSH5 SLC46A1 WHR1
Column: 126_2023_Article_1235.nxml-Table_1-Sample

Paper: PMC11102863
